Paper: PMC11565170
Gene lists read by software from the paper's tables and supplementary files (Rummagene). Names were converted to human gene symbols, whatever the organism studied; row order is not kept.

Column: ccr-24-1004_supplementary_data_1_suppds1.docx-3-Primer
Genes (7): ACTA2, CXCL1, CXCL12, GAPDH, IL6, PDGFA, PDGFB
